Paper: PMC9561721 (part 1 of 4)
Source: Rummagene, which extracts columns of genes from supplementary tables. Genes are given as human symbols even where the study used another organism, and not in the table's order.

Column: 41598_2022_22179_MOESM3_ESM.xlsx-exercise_genes_and_AD-Unnamed_7
Caption: including those from human and rodents, was the second ranked treatment. In the top **2**  Supplementary Information 2
Genes (171): ACTG1, ACTR3B, ADAM23, ADD2, AP2M1, APBA2, APEX1, ARHGAP20, ARHGEF9, ARMCX5, ARPC5L, ATP2B1, ATP5F1C, ATP5F1D, ATP5IF1, ATP5MG, B9D1, BABAM1, BCL11A, BDNF, BEX1, BEX4, C17orf58, CALM3, CAMLG, CDC42, CFAP263, CHCHD6, CITED1, CLSTN3, CMAS, CNRIP1, COG1, COPG1, COPS8, COX5A, CYRIA, DCLK1, DCTN3, DCTPP1, DDT, DDX1, DENR, DLG3, DLGAP1, DNAJC18, EIPR1, EMC3, ENC1, EOLA1, ERH, EXOC6, FABP3, FGF14, FH, FIBP, GABRB3, GAP43, GNB5, GOT2, GPHN, GRIA2, GRIN2A, GSKIP, HAGH, HCCS, HIGD1A, HNRNPD, IMP4, INPP4A, ITFG1, JPT1, KCNAB1, KCNK1, KCNV1, LCMT1, LDB2, LIN7B, LRRC49, LSM3, LSM4, MANBAL, MAPK9, MAST3, MDH2, MECR, MKKS, MLLT11, MRPS21, MRPS23, MRPS25, MRPS30, MRTO4, MYCBP2, MYL12B, NAPA, NDUFA9, NDUFB5, NDUFS3, NECAP1, NFS1, NHP2, NME1, NREP, NRXN3, NSG2, NTPCR, OXCT1, PCYOX1L, PEX19, PFN2, PLAA, PLK2, PLPPR5, PPP2CA, PRKAG1, PSEN2, PSMA5, PSMB4, PSMB7, PSMC3, PSMD4, PSMG3, PTPRN2, RAB3C, RAN, RASGRP1, RBFOX1, RBM3, RIMBP2, RITA1, RNF187, ROBO2, SDHB, SELENOH, SEZ6L, SEZ6L2, SLC25A14, SLC30A3, SLC30A9, SLC39A10, SLC41A3, SLC60A1, SMARCA4, SNCA, SORCS3, STMN1, STMN3, STX12, SUMO1, SYT13, TCERG1, TMEM17, TMEM70, TOMM70, TOR1A, TPGS2, TRAPPC2L, TUBA4A, TUBB, TXN, UBE2V2, UCHL1, WBP11, WDR54, WDR77, YWHAG, YWHAZ, ZCCHC17, ZNHIT3, ZNRD2

Column: 41598_2022_22179_MOESM3_ESM.xlsx-exercise_genes_and_AD-Unnamed_8
Caption: including those from human and rodents, was the second ranked treatment. In the top **2**  Supplementary Information 2
Genes (173): ABCA1, ACBD5, ADGRL4, ADIPOR2, AMER2, ANKRD10, ANKRD40, ANLN, ARRDC2, ASXL1, ATOH8, BGN, BIRC2, BNIP2, BOC, C1R, C2CD2, CALD1, CBFB, CERS2, CLDN15, CLEC7A, CLK1, CLK3, COBL, CP, CPM, CTBP2, DCLRE1C, DNAJC1, DOCK5, DOCK6, EFHD1, EHMT1, ELF4, EPOR, EPS8, EVA1B, FBLN1, FBXO32, FGFR1, FGR, FKBP5, FLCN, FOXC1, FZD7, GKAP1, GLTP, GSN, HBP1, HDGF, HEY2, HIF3A, HMBOX1, HS1BP3, IGFBP5, IL13RA1, INSR, IQGAP1, IRF2BP2, ITGB5, ITPKB, ITPRID2, KANK1, KHNYN, KIAA0930, KIF1C, KTN1, LAIR1, LEF1, LIFR, LIMK2, LPIN1, LRIG1, LRRC1, LZIC, LZTS2, MAP3K3, MECOM, MGAT1, MIER1, MKNK2, MYO10, MYO9B, NDE1, NFASC, NFATC1, NFATC3, NFE2L2, NFKB1, NHLRC2, NIBAN2, NIPBL, NKTR, NOTCH1, NPAS3, NPC1, NUAK2, OGFRL1, OGN, PALLD, PARD3, PBXIP1, PHF2, PLCE1, PLEC, PLSCR4, POGK, POGZ, POLDIP3, PPFIA1, PTMA, PXDC1, RAPGEF3, RASSF4, RBM6, RBPJ, RFX4, RGL2, RHBDF1, RIN3, RNASET2, ROCK1, RRBP1, RREB1, RUFY1, SALL3, SAV1, SELENOP, SEMA3F, SHMT1, SHROOM1, SLC11A1, SLC44A1, SMARCC1, SMC3, SMG5, SNRNP48, SOAT1, SORBS1, SOX2, SPAG9, SPEN, SPG21, SWAP70, SYNE2, SYNM, SYTL4, TAF3, TCIRG1, TGFBR2, TGIF1, TLE4, TLR2, TNS1, TOB2, TRABD, TRAM1, TRIM8, TRIOBP, TTC17, TTN, UBXN2A, USP53, VEZF1, WDR6, WEE1, YBX3, ZCCHC24, ZDHHC2, ZFP36L1, ZMPSTE24, ZNF397

Column: 41598_2022_22179_MOESM3_ESM.xlsx-exercise_genes_and_AD-Unnamed_9
Caption: including those from human and rodents, was the second ranked treatment. In the top **2**  Supplementary Information 2
Genes (26): ACKR3, AKR1C1, AQP1, BMP2K, CD59, CDKN1A, COL1A2, EBI3, EMP3, GPC4, H2AJ, HSD17B1, LTBP1, MXI1, PAGR1, PAK2, PGAM2, RELL1, ROM1, RPS27L, SREK1, SSPN, SUN2, TAGLN2, UHRF1, ZIC1

Column: 41598_2022_22179_MOESM3_ESM.xlsx-exercise_genes_and_AD-Unnamed_10
Caption: including those from human and rodents, was the second ranked treatment. In the top **2**  Supplementary Information 2
Genes (19): ARPP21, C12orf76, CAPNS1, CELF4, CHP1, CPLX1, DNM1, FKBP3, GAPDH, GNAS, IMMT, NRG1, NRIP3, PARM1, RAB40C, RIMS1, SLC6A17, SYT1, UBQLN2

Column: 41598_2022_22179_MOESM3_ESM.xlsx-exercise_genes_and_AD-Unnamed_13
Caption: including those from human and rodents, was the second ranked treatment. In the top **2**  Supplementary Information 2
Genes (223): AAGAB, ABRACL, ACAD9, ADAM23, AKAP11, AKAP6, ANXA7, AP2M1, AP3M2, APLP2, ARF5, ARHGAP20, ARMC9, ARMCX5, ASTN1, ATP5IF1, ATP5MC1, ATP6V1D, ATP8A2, ATRNL1, BABAM1, BEX1, BEX2, BEX3, BEX5, BTBD10, C12orf43, C14orf132, C1QTNF4, C1orf115, C2CD2L, C2orf80, C5orf22, CA10, CCDC85A, CCND2, CDC42, CDH13, CDK7, CFAP263, CISD1, CITED1, CNRIP1, COG1, COPS8, COX7B, CRY2, CX3CL1, CYRIA, DCLK1, DDX10, DDX25, DENR, DGUOK, DHX36, DLGAP1, DPP10, DUSP28, EID2B, EIPR1, ELAPOR1, ERH, ERICH3, EXOC6, FAM131A, FAM3C, FARSB, FAXC, FGF14, FH, FIG4, FRMPD4, GABARAPL1, GABRA2, GABRB3, GAP43, GDAP1, GLOD4, GNB5, GPM6A, GPRASP1, GRIK2, GRIN2A, GSKIP, HCCS, HIGD1A, HNRNPD, HOOK1, IDS, IMP4, INPP4A, ITFG1, JAZF1, JPT1, KCNIP4, KCNQ3, KCNV1, KLHDC9, KLHL42, KRT222, LAMB1, LGALSL, LIN7B, LNPK, LRRC49, LRRC7, LSM4, MAGED1, MAL2, MANBAL, MANEAL, MAP2, MAPK8, MAPK9, MARCHF4, MARK1, MCAT, MDH2, ME3, MEAF6, MEIS3, MLF2, MLLT11, MORN4, MPC2, MRPS21, MRPS23, MRPS30, NAP1L3, NAP1L5, NDUFS3, NECAP1, NEGR1, NFS1, NOL4, NPTN, NREP, NRXN1, NRXN3, NSG2, OPA1, P4HTM, PAK3, PDE2A, PEX19, PLAA, PLPPR5, PPFIA2, PPP1R14C, PPP1R2, PPP2CA, PPP2R2B, PSEN2, PTPN3, PTPRN2, PTPRR, RAB2A, RAB3B, RASAL2, RASGRP1, RBFOX1, REEP1, RITA1, RNF187, RNFT2, ROBO2, RPL15, RTF1, RTL8C, RTN3, RTN4IP1, RUNDC1, SCG2, SELENOH, SGIP1, SKP1, SLC16A14, SLC25A14, SLC39A10, SLC41A3, SLC60A1, SMARCA2, SNCA, SST, SSTR1, SUB1, SUMO1, SVOP, SYN2, SYNCRIP, SYT13, TBC1D9, TCEA2, TCERG1, TERF2IP, TMEM17, TMEM59L, TOMM70, TOR1A, TPGS2, TRAPPC13, TSPAN7, TSPYL5, TUBA4A, TUBB, TUBB2A, TUBB3, TUBB4B, TUSC3, TXN, UBE2N, UBE2V2, UBL5, UBQLN2, UCHL5, UTP11, VAMP2, VEZT, WBP11, WDR54, YWHAH, YWHAZ, ZCCHC17

Column: 41598_2022_22179_MOESM3_ESM.xlsx-exercise_genes_and_AD-Unnamed_14
Caption: including those from human and rodents, was the second ranked treatment. In the top **2**  Supplementary Information 2
Genes (181): ABCA1, ABL1, ADAM33, ADIPOR2, AFF1, ALPG, ANGPT2, ANKRD40, ANLN, APOLD1, ARAP1, ARHGAP45, ARHGEF10, ARHGEF40, ARRDC2, ATL3, ATOH8, ATP6V0E1, B4GALT1, BBX, C2CD2, CALCOCO2, CALD1, CBFB, CD163, CLDN15, CLK1, CLK3, CNKSR3, COBL, CPM, CSF1, DCAF1, DCLRE1C, DDIT4, DHRS3, DLC1, DNAJC1, DOCK5, DOCK6, DOK1, EFHD1, ELF4, ENTR1, EPHB4, EPOR, ERBIN, EVA1B, FAM107B, FANCC, FGFR1, FGR, FKBP5, FLCN, FMO4, FOXO4, FYCO1, GAB1, GLTP, GPR146, GPSM3, GSN, HBP1, HIPK2, HMBOX1, HS1BP3, IL15, INSR, IQGAP1, IRF2BP2, ITGA10, ITGA5, ITGB5, KANK1, KANSL1, KANSL1L, KHNYN, KIAA0930, KIF1C, KIF5B, KIF7, KLF15, KLF2, KLF6, KTN1, LAIR1, LAMA5, LAT2, LEF1, LIFR, LILRA2, LILRB3, LRP4, LRRC1, LZTS2, MAF, MAP3K3, MAP3K8, MAVS, MAX, MECOM, MFNG, MGAT1, MKNK2, MTMR3, MYOT, NDE1, NFASC, NFATC1, NFE2L2, NIBAN2, NIPBL, NOTCH1, PAWR, PHB1, PI16, PKN2, PLCG1, POGZ, PREX1, PXDC1, QDPR, QKI, RAPGEF3, RASSF4, RBM17, RBPJ, RGL3, RIN2, RIN3, RIPOR3, RNASET2, RNF213, ROCK1, RRBP1, RREB1, RUFY1, SAV1, SEMA3F, SHROOM1, SLC11A1, SLC12A4, SLC44A1, SLCO4A1, SMARCC1, SMG5, SMTN, SNX33, SPAG9, SPECC1L, SPG21, SPP1, SRGAP1, SRRM2, SSH2, STAT3, STK38, SUN2, SYNE2, SYTL4, TAF3, TBX3, TCF3, TGIF1, TNS1, TNXB, TOB2, TRIM8, TTC7A, TTN, TUT7, USP53, WWC3, ZBTB40, ZCCHC24, ZFHX3, ZNF395, ZNF397, ZNF609, ZNF621, ZNF652

Column: 41598_2022_22179_MOESM3_ESM.xlsx-exercise_genes_and_AD-Unnamed_15
Caption: including those from human and rodents, was the second ranked treatment. In the top **2**  Supplementary Information 2
Genes (8): ELK1, PAPOLA, RNF130, SDC2, SEPHS1, SREK1, TMEM47, TRAK1

Column: 41598_2022_22179_MOESM3_ESM.xlsx-exercise_genes_and_AD-Unnamed_16
Caption: including those from human and rodents, was the second ranked treatment. In the top **2**  Supplementary Information 2
Genes (12): ACSL4, ARV1, ATP2A2, C12orf76, DNM3, LZTS1, MEF2D, NRG1, POP4, PRKAR1A, SMYD2, UTP14A

Column: 41598_2022_22179_MOESM3_ESM.xlsx-exercise_genes_and_AD-Unnamed_19
Caption: including those from human and rodents, was the second ranked treatment. In the top **2**  Supplementary Information 2
Genes (123): ACTB, ACTR3B, ADD2, AGAP2, ANK3, AP2M1, ARF5, ARHGAP20, ARHGEF9, ARMCX5, ARPC5L, ATP2B1, ATP6V0D1, BABAM2, BDNF, CALM3, CAMKK2, CAMLG, CBX6, CDC42, CNTNAP2, COPS4, COPS5, COPS8, CUL2, CYRIA, DCLK1, DDX1, DENR, DLGAP1, DNAJC18, DUSP4, ENC1, ENSA, EPHA4, EPM2AIP1, EXOC6, FBLN7, FHL2, FOXRED1, GABRB3, GALNT17, GAS7, GNB5, GPR22, GRIA1, GRIA3, GSKIP, HCCS, HCN1, HECTD2, HSPB3, INPP4A, JPT1, KCNAB1, KCNIP3, KCNK1, KCNQ3, KCNV1, KYAT3, LCMT1, LDHA, LINGO1, LRRC20, MAGEH1, MANBAL, MAPK9, MARCHF4, MKKS, MLLT11, MRPL15, MRPS23, MRPS30, MYCBP2, NECAP1, NKIRAS1, NOL4, NPTX2, NPTXR, NRN1, NRXN3, NUP93, OCIAD2, PDHB, PDPK1, PFN2, PLK2, PPP2CA, PPP2R2C, PPP3CB, PRKCB, PRMT6, RAB6A, RASGRF1, RASGRP1, RIMBP2, RNMT, ROBO2, SCN2A, SCRN3, SDHB, SEC61A2, SEZ6L, SLC30A3, SLC39A10, SLC8A1, SLC8A2, SORCS3, SPRN, STX12, SV2B, TAFA1, TCEAL5, TMEM17, TMEM70, TOR1A, TPGS2, TPI1, TTC19, TTPAL, TUSC2, VKORC1L1, YWHAG

Column: 41598_2022_22179_MOESM3_ESM.xlsx-exercise_genes_and_AD-Unnamed_20
Caption: including those from human and rodents, was the second ranked treatment. In the top **2**  Supplementary Information 2
Genes (128): ABCC9, AGO3, AHNAK, AIFM3, AMER2, ANKRD10, ANKRD9, ANTXR1, BIRC2, BNC2, BTG1, C1R, CAB39L, CBS, CCDC88B, CHKB, CLK1, CP, CYBA, DDB2, DDIT4L, DPYSL3, ECHDC2, EFHD1, ENTPD2, FAT1, FBLN1, FOXN3, FXYD5, GJA1, GPR4, HBP1, HEPH, IFNAR2, IGDCC4, IGFBP5, INPPL1, INSR, IQGAP1, IRF2BP2, ITPRIP, KAT6A, KHNYN, KLF6, LEF1, LMNA, LPIN1, MAP3K3, MCL1, MIER1, MLKL, MS4A7, MTMR11, NECAP2, NFATC1, NFATC3, NFKB1, NHLRC2, NPAS3, NPC1, NPFF, NUAK2, OGN, PADI2, PBX3, PDLIM4, PDLIM5, PLCE1, PLEC, PLEKHA7, PLSCR4, PNISR, POGK, PSD2, PTBP1, PTPN21, RAB23, RAPGEF3, RBM6, RELA, RFTN2, RGL2, RNASE4, RNASET2, ROCK1, ROM1, SALL2, SALL3, SDC4, SELENOP, SEMA3F, SERTAD3, SLC25A18, SLC38A2, SLCO4A1, SMC3, SMTN, SNRNP48, SOX9, SPAG9, SRPX2, ST6GALNAC3, SWAP70, SYNE2, SYNM, TBC1D2B, TCEAL9, TCIRG1, TGIF1, TGM2, TNFAIP8, TNS1, TNXB, TOB2, TP53I13, TRABD, TRIOBP, TTC17, UBXN2A, USP53, VEZF1, WDR6, WEE1, YBX3, ZC3H10, ZCCHC24, ZDHHC2, ZFP36L1

Column: 41598_2022_22179_MOESM3_ESM.xlsx-exercise_genes_and_AD-Unnamed_21
Caption: including those from human and rodents, was the second ranked treatment. In the top **2**  Supplementary Information 2
Genes (38): ARRDC4, BBX, CALD1, CAPN2, CDKN1A, CLEC5A, COL1A2, DNAJB6, EEF1D, FAM107B, FBXL7, FKBP5, GPC4, HEBP2, HNRNPH3, JDP2, LCAT, LTBP1, MORC4, OTOS, PAK2, PGAM2, PHF21A, PHYKPL, PXN, RHOJ, RNF19A, SAMD1, SASH1, SERPINA3, SREK1, STAG1, STARD8, TBC1D14, UHRF1, WFS1, ZHX3, ZNF652

Column: 41598_2022_22179_MOESM3_ESM.xlsx-exercise_genes_and_AD-Unnamed_22
Caption: including those from human and rodents, was the second ranked treatment. In the top **2**  Supplementary Information 2
Genes (49): ACP2, ACSL6, ANKRD39, APEH, ARMC9, ARPP21, ATP2B2, C12orf43, CCDC184, CIRBP, CKMT1A, COX6B1, DUSP28, EMC9, GAD1, GET1, GNAS, GNG3, GRIA2, HAPLN1, HECW2, IMMT, KALRN, MBTPS2, MGST3, MINDY3, MRPL30, NREP, NRXN1, PARM1, PHF24, PRDM2, QPCT, RFC3, SARS1, SGSM1, SLC25A27, SLC4A8, SLC6A1, SLC6A17, SMARCA2, SNCB, SPATA7, STXBP1, TCEA2, TOX, UBQLN2, VEZT, VIP

Column: 41598_2022_22179_MOESM2_ESM.xlsx-genes_AD_portraits-ITPKB
Caption: The top **1**  Supplementary Information 1
Genes (996): A2ML1, ABCA1, ABCB7, ABLIM1, ACACB, ACAD9, ACKR3, ACOT4, ACOT7, ACP1, ACSF2, ACSL6, ACSS3, ACTB, ACTG1, ACTL6A, ACTN2, ACTR10, ADAM11, ADAM23, ADCY1, ADCYAP1, ADD2, AEBP1, AFF1, AGAP2, AGFG2, AHNAK, AIG1, AKR1C3, ALDOA, ALKBH6, ANAPC16, ANGPT1, ANGPT2, ANK3, ANKRD39, ANKS1B, ANTXR1, ANTXR2, ANXA2, AP2M1, AP2S1, AQP4, ARAP1, ARF3, ARF5, ARHGAP17, ARHGAP20, ARHGAP45, ARHGEF10, ARHGEF6, ARHGEF9, ARMCX5, ARPC2, ARPC5L, ARPP21, ASNS, ASPHD1, ASTN1, ASXL1, ATCAY, ATG16L2, ATL1, ATP11C, ATP2A2, ATP2B1, ATP2B2, ATP5F1B, ATP5F1C, ATP5IF1, ATP5MC1, ATP5MG, ATP5MJ, ATP5PD, ATP6AP2, ATP6V0D1, ATP6V0E1, ATP6V0E2, ATP6V1B2, ATP6V1D, ATP6V1E1, ATP6V1G2, ATP6V1H, ATP8A2, ATXN10, B4GALT6, BABAM2, BACE2, BAG3, BAZ1A, BCAS2, BCL11A, BCL2, BCL6, BDH2, BDNF, BEND5, BEX1, BEX2, BEX3, BEX4, BEX5, BFSP1, BGN, BMERB1, BMP2K, BMPR1A, BNIP3, BOC, BOLA3, BRINP2, BTBD7, BZW2, C17orf58, C1QTNF5, C4B, C5orf22, CA10, CACNB1, CACNG3, CALCOCO2, CALD1, CALM3, CALML4, CAMK4, CAMKK2, CAPN2, CAPS, CASC3, CASP4, CASP6, CASP7, CAVIN1, CBLN4, CCDC102A, CCDC184, CCDC50, CCKBR, CCNH, CD163, CD200, CD2BP2, CD44, CD99, CDC14A, CDC42EP4, CDH13, CDH23, CDH26, CDH8, CDIP1, CDK2, CDK2AP1, CDK5, CDK5R2, CEBPD, CEP15, CFI, CFLAR, CHCHD2, CHCHD6, CHDH, CHGB, CHMP4B, CHP1, CHST14, CHST6, CIRBP, CISD1, CITED1, CLEC5A, CLIC1, CLIP3, CLTA, CMSS1, CNN3, CNRIP1, COLEC12, COLGALT1, COPS3, COPS4, COPS7A, COPS8, COX4I1, COX6B1, CPVL, CREG2, CRH, CRMP1, CRTAP, CRYM, CSRNP1, CSRP1, CSRP2, CTDSP2, CXCR4, CYBA, CYC1, CYCS, CYTH2, DCAF12, DCLK1, DDA1, DDAH2, DDIT4, DDIT4L, DDR2, DDX10, DDX25, DDX39A, DENR, DHDDS, DHRS11, DIRAS2, DLC1, DLEC1, DLG3, DLGAP1, DNAJC19, DNHD1, DNM1L, DOP1A, DPP10, DPP6, DSE, DTD1, DTNA, DYNC1I1, DYNC2LI1, EAF1, ECHDC2, EDF1, EEF1D, EFHD1, EFR3B, EGFR, EIF3K, EIF4H, EIPR1, ELAVL4, ELF1, ELK1, ELMO1, ELOC, EMC4, EMP1, EMP3, EMX2, ENAH, ENC1, ENO2, ENSA, ENTR1, EPCIP, EPHA5, EPOR, ERBIN, ERLEC1, EXOSC5, EZR, FABP3, FAM107A, FAM131A, FAM162A, FAM181B, FAM234B, FAM3C, FAM89A, FANCC, FAXC, FBLN1, FBLN7, FBXW7, FGF12, FGF13, FGFR1, FGFRL1, FGR, FH, FIBP, FKBP1B, FKBP3, FKBP5, FNDC5, FOXD1, FOXN3, FOXO1, FOXO4, FSD1, FXYD5, FYCO1, FYN, G3BP1, GAB1, GABARAPL1, GABBR2, GABRA1, GABRB3, GABRG2, GAD1, GAD2, GALM, GALNT15, GAP43, GAPDH, GDAP1, GDI1, GEM, GET1, GFAP, GGCT, GJA1, GLIS3, GLOD4, GMPR, GNA13, GNB5, GNG12, GNG3, GNRH1, GOLIM4, GOLT1A, GOT1, GOT2, GPATCH2, GPHN, GPI, GPM6A, GPR158, GPR4, GPRASP1, GRAMD2B, GRIA3, GRIK1, GRIK2, GSDMD, GSKIP, GSTA4, GYPC, H2BC5, HABP4, HAPLN1, HBP1, HDGF, HECTD2, HEY2, HIF3A, HIGD1A, HIPK2, HIVEP2, HLA-DRA, HMBOX1, HMG20B, HOMER3, HOPX, HPCA, HPRT1, HSD17B1, HSPB1, HSPB2, HSPB3, HSPB8, HVCN1, IARS1, ICA1, ID3, ID4, IDS, IGDCC4, IGF1, IGFBP5, IL13RA1, IL15, IL17RB, IL6ST, IMMT, IMP4, INA, INHBB, INPPL1, IQGAP1, IRF2BP2, IRF7, ITFG1, ITGA10, ITGA5, ITGB1, ITGB4, ITGB5, ITGB8, ITPRID2, ITPRIP, ITPRIPL2, ITSN1, JPT1, KALRN, KANK1, KANK2, KAT6A, KCNAB1, KCNE4, KCNF1, KCNIP1, KCNIP4, KCNJ10, KCNN3, KDSR, KHNYN, KIF1C, KIFAP3, KLC1, KLF15, KLHDC9, KRT222, KTN1, LAMB1, LAMB2, LAMP2, LANCL2, LARGE1, LAT2, LATS2, LCAT, LCLAT1, LETMD1, LGALSL, LHFPL2, LILRA2, LIMK2, LIN7B, LINGO1, LPP, LRCH4, LRP10, LRP4, LRRC1, LRRC20, LRRC32, LRRC49, LRRC73, LRRC8B, LRRTM1, LSM4, LTBP3, MAD2L1BP, MAFF, MAGED1, MAK16, MAL2, MANBAL, MANEAL, MAP2, MAP3K20, MAP3K5, MAPK9, MAPKAPK2, MARCHF4, MARK1, MAST3, MAVS, MCL1, MDH2, ME3, MEAF6, MECR, MEIS3, MERTK, MGST3, MICAL2, MICALL2, MID1IP1, MIER1, MKKS, MKLN1, MKNK2, MLF2, MLIP, MLLT11, MOAP1, MOB3C, MPC2, MPPED2, MPST, MPZL2, MRPL15, MRPL30, MRPL55, MRPS22, MRPS23, MRPS25, MS4A14, MS4A6A, MSN, MSR1, MSRB3, MSTO1, MSX1, MT1E, MT1F, MT1G, MT1H, MT1M, MT1X, MT2A, MTMR3, MTX2, MUC1, MXI1, MYCBP2, MYG1, MYL12B, MYOF, MYT1L, NAA20, NACC2, NAP1L5, NCALD, NDRG4, NDUFA7, NDUFA9, NDUFB5, NDUFV1, NDUFV2, NEBL, NECAP1, NEDD4, NEU1, NEUROD6, NFATC3, NFIA, NFIB, NFKB1, NFKBIA, NHP2, NIBAN2, NINJ1, NIPBL, NLK, NME1, NMNAT2, NOTCH2NLA, NOVA1, NPC2, NPFF, NPL, NPM2, NPTX2, NPTXR, NREP, NRN1, NRXN1, NRXN3, NSG2, NTPCR, NUAK2, NUMA1, NUPR1, NXN, NXPH1, OCIAD2, ODAD3, OGFOD1, OGFRL1, OLA1, OLFM1, OLFM3, OPA1, ORC3, OSBPL11, OTOS, OXCT1, P3H2, PACSIN1, PAFAH1B1, PAGR1, PAK1, PAK2, PALLD, PARD3, PARM1, PARVG, PAWR, PBXIP1, PCLO, PCSK1, PCYOX1L, PDGFRB, PDHB, PDLIM4, PDLIM5, PELI1, PEX16, PFKM, PFN2, PGAM1, PHF10, PHF14, PHF19, PHF24, PHYHD1, PIDD1, PIN1, PITPNA, PLAAT1, PLBD1, PLCB1, PLCE1, PLEKHA4, PLEKHA7, PLEKHB2, PLEKHO2, PLK2, PLOD2, PLSCR4, PLXDC2, PLXNB1, PNMA1, PNOC, POGLUT3, POLA1, POP4, PPARA, PPEF1, PPFIA1, PPFIA2, PPIC, PPME1, PPP1R2, PPP1R7, PPP2R1B, PPP2R2B, PPP4R1, PRCP, PRELP, PRKACB, PRKCZ, PRKD3, PRKX, PRMT2, PRMT8, PRNP, PSD2, PSEN2, PSMA5, PSMB2, PSMB7, PSMC3, PSMD8, PSMG1, PTAR1, PTBP1, PTGES2, PTP4A1, PTPN21, PTPN3, PTPRN2, PTPRR, PTTG1IP, PXDC1, PXN, QKI, R3HDM1, RAB13, RAB20, RAB27A, RAB29, RAB2A, RAB3B, RAB6A, RAD51C, RAF1, RAN, RAP1GDS1, RAPGEF3, RARRES2, RASGRF1, RASGRP1, RASL12, RASSF8, RBFOX1, RBFOX2, RBM17, RBM6, RBPJ, RBPMS, RCAN2, REEP1, RELL1, RESF1, RFTN2, RFX2, RFX4, RGS1, RGS4, RGS7, RGS7BP, RHBDF2, RHOBTB3, RHOQ, RIMBP2, RIMKLB, RIMS1, RIN2, RNF112, RNF130, RNF135, RNF19A, RNFT2, RNMT, RNPS1, ROBO2, RORA, RPH3A, RPL15, RPP40, RRAGB, RREB1, RTCA, RTN1, RTN3, RTN4, RUFY1, RUNDC1, RUNX3, RXRA, S100A4, S100A6, S1PR3, SAFB2, SAP30L, SARS1, SASH1, SAV1, SCARA3, SCG2, SCG3, SCG5, SCIN, SCN2A, SCN3B, SCN8A, SCOC, SCRIB, SDHB, SEC61A2, SEH1L, SELENOP, SERINC3, SERPINA3, SERPINB6, SERPINB8, SERPINI1, SERTAD3, SEZ6, SEZ6L, SEZ6L2, SGIP1, SHANK2, SIPA1, SKIC8, SKP1, SLA, SLC12A4, SLC15A3, SLC16A14, SLC16A9, SLC25A18, SLC25A27, SLC25A3, SLC25A4, SLC25A44, SLC26A6, SLC27A4, SLC30A3, SLC30A9, SLC35B1, SLC38A2, SLC39A1, SLC39A10, SLC39A3, SLC43A3, SLC4A11, SLC4A1AP, SLC5A3, SLC60A1, SLC6A12, SLC7A2, SLC8A1, SLC8A2, SLFN11, SLIT3, SMAD5, SMAP2, SMARCA4, SMG5, SMIM10L2B, SMO, SMTN, SNAP23, SNAP25, SNAPC5, SNCA, SNRNP48, SNU13, SNX10, SNX33, SOCS4, SORBS1, SORCS3, SOWAHC, SOX2, SOX9, SPAG7, SPAG9, SPARC, SPART, SPATA13, SPCS1, SPECC1L, SPEN, SPG21, SPP1, SPR, SPRYD7, SRD5A1, SREK1, SRGAP1, SRGN, SSPN, SST, SSTR1, ST6GAL2, ST6GALNAC5, ST8SIA5, STAG1, STAT3, STAT5A, STEAP3, STMN2, STOM, STX12, STX1A, STXBP5L, SUB1, SUCLA2, SUMO1, SURF2, SV2B, SVOP, SWAP70, SYK, SYN1, SYN2, SYNC, SYNE2, SYNGR3, SYNJ1, SYNM, SYT1, SYT13, SYTL4, SZRD1, TAFA1, TAGLN3, TARBP1, TBC1D2B, TBC1D7, TBC1D9, TBL1X, TBX3, TCEA2, TCEAL2, TCEAL4, TCEAL7, TCEAL9, TCF3, TCF7L1, TCL1B, TEAD1, TEAD2, TERF2IP, TES, TGFB2, TGFBR3, TGIF1, TIMM50, TJP2, TLN2, TLR2, TM2D2, TM7SF2, TMEM121B, TMEM14B, TMEM163, TMEM17, TMEM170A, TMEM216, TMEM47, TMEM59L, TMT1A, TMX1, TNFRSF10B, TNFRSF10D, TNFRSF11B, TNFRSF1A, TNPO1, TNS1, TNS3, TNXB, TOB1, TOB2, TOMM20, TOMM70, TOR1A, TP53INP1, TPD52L1, TPI1, TRABD, TRAPPC2L, TRIM36, TRIM47, TRIM5, TRIM56, TRIM9, TRIOBP, TRIP10, TRUB2, TSNAX, TSPAN7, TSPO, TSPYL5, TSR2, TTC38, TUBB, TUBB2A, TUBB3, TUBB4B, TUBG2, TUSC2, TUSC3, TXN, TXNDC9, UBE2E3, UBE2N, UBE2T, UBE2V2, UBLCP1, UBXN2A, UCHL1, UCHL5, UHRF1, UNC13A, UNC93B1, UQCRC1, UQCRC2, USP11, UXT, VAMP2, VASP, VCAN, VDAC1, VEZF1, VGF, VIP, VKORC1L1, VPS33B, VSNL1, WASF1, WBP11, WDR54, WDR6, WLS, WNT10B, WSB2, WWC1, WWC3, WWTR1, YAP1, YBX3, YES1, YWHAB, YWHAZ, ZBTB20, ZCCHC17, ZDHHC23, ZFHX3, ZFP36L1, ZFP36L2, ZHX3, ZNF365, ZNF395, ZNF621, ZNF652, ZNHIT3, ZNRD2

Column: 41598_2022_22179_MOESM2_ESM.xlsx-genes_AD_portraits-ITPKB_1
Caption: The top **1**  Supplementary Information 1
Genes (989): A2ML1, A4GALT, ABCA1, ABCB7, ABCC4, ABCC9, ABHD4, ABI3BP, ABL1, ABLIM1, ACACB, ACADVL, ACBD5, ACKR3, ACSF2, ACSS1, ACSS3, ACTL6A, ADAM33, ADAMTS1, ADGRL4, ADIPOR2, AEBP1, AFF1, AGFG2, AGO3, AHNAK, AIFM3, AKR1C1, AKR1C3, AKR1C4, ALOX5AP, ALPG, ANAPC16, ANGPT1, ANGPT2, ANKRD40, ANKRD9, ANKZF1, ANLN, ANO6, ANP32B, ANTXR1, ANTXR2, ANXA1, ANXA2, ANXA5, APLN, APLNR, APOLD1, AQP1, AQP4, ARAF, ARAP1, ARHGAP17, ARHGAP42, ARHGAP45, ARHGAP9, ARHGEF10, ARHGEF40, ARHGEF6, ARID5A, ARL6IP6, ARMC3, ARRDC2, ASCL1, ASPH, ASXL1, ASXL2, ATG16L2, ATL3, ATOH8, ATP11C, ATP6V0E1, B4GALT1, BACE2, BAG3, BANP, BAZ1A, BBX, BCL2, BCL6, BDH2, BGN, BHLHE41, BHMT2, BMP2K, BMPR1A, BMPR1B, BNC2, BNIP2, BOC, BPTF, BTBD7, BTG1, C1QA, C1QC, C1QTNF5, C1R, C1S, C1orf162, C2CD2, C4B, CADM1, CALCOCO2, CALD1, CALML4, CAPG, CAPN2, CAPS, CARD6, CARHSP1, CASC3, CASP4, CASP6, CASP7, CASZ1, CAVIN1, CBFB, CBLB, CBS, CCDC102A, CCDC50, CCDC88B, CCDC9B, CCL2, CCNG1, CD109, CD151, CD163, CD44, CD58, CD59, CD99, CDC14A, CDC42EP4, CDH23, CDH26, CDIP1, CDK2, CDK2AP1, CDKN1A, CEBPB, CEBPD, CEP350, CERS1, CFAP53, CFD, CFI, CFLAR, CGN, CHD1, CHDH, CHKB, CHPT1, CHST11, CHST14, CHST3, CHST6, CHSY1, CKS1B, CLCN7, CLDN15, CLEC2B, CLEC5A, CLEC7A, CLIC1, CLK1, CLK3, CLU, CMTM3, CMTM6, CMTM7, CNKSR3, CNN3, CNTLN, COBL, COL1A2, COL27A1, COL8A2, COLEC12, COLGALT1, CP, CPM, CPQ, CPVL, CRB2, CRTAP, CSF1, CSRNP1, CSRP1, CSRP2, CTBP2, CTDSP2, CXCR4, CYBA, CYBRD1, DAB2, DBI, DCAF1, DCAF12, DCLRE1C, DDAH2, DDB2, DDIT4, DDIT4L, DDR2, DDX39A, DGKG, DHRS3, DLC1, DLEC1, DNAI4, DNAJB6, DNAJC1, DNALI1, DNASE1, DNHD1, DOCK5, DOCK6, DOK1, DPYSL3, DSC2, DSE, DTNA, DYNLT1, EBI3, ECHDC2, ECM2, EDA, EEF1AKMT3, EEF1D, EFEMP2, EFHD1, EFNA4, EGFR, EHMT1, ELF1, ELF4, ELK1, ELOVL5, EMILIN1, EMP1, EMP3, EMX2, ENAH, ENTPD1, ENTPD2, ENTR1, ENTREP1, EPCIP, EPHA2, EPHB4, EPOR, EPS8, ERBIN, EVA1B, EZR, F2RL1, FAM107A, FAM107B, FAM111A, FAM114A1, FAM181A, FAM181B, FAM89A, FANCB, FANCC, FANCE, FAS, FAT1, FBLN1, FBXL7, FBXO32, FBXO8, FCGR2A, FCGRT, FCSK, FGF2, FGFR1, FGFRL1, FGR, FKBP5, FLCN, FMNL2, FMO4, FOXC1, FOXD1, FOXJ1, FOXN3, FOXO1, FOXO4, FSTL1, FXR1, FXYD3, FXYD5, FYCO1, FYN, FZD7, G3BP1, GAB1, GABPA, GABRE, GADD45G, GALM, GALNT15, GAREM2, GDF11, GEM, GFAP, GJA1, GJA4, GKAP1, GLI2, GLIS3, GLTP, GMPR, GNA12, GNA13, GNG12, GNG5, GNRH1, GOLIM4, GPC4, GPER1, GPR146, GPR4, GPRC5B, GPSM3, GRAMD2B, GSDMD, GSN, GSTM3, GYPC, H2AJ, H2BC21, H2BC5, HBP1, HCLS1, HDAC1, HDAC7, HDGF, HEBP2, HEPH, HERC5, HEXD, HEY2, HEYL, HIF3A, HIPK2, HLA-DMA, HLA-DRA, HLA-DRB4, HMBOX1, HMG20B, HMGN5, HNRNPH3, HOMER3, HS1BP3, HSD11B2, HSD17B1, HSD17B7, HSPA2, HSPB1, HSPB2, HSPB8, HVCN1, ICE2, ID3, ID4, IFI16, IFITM2, IFNLR1, IGDCC4, IGF1R, IGF2BP2, IGFBP5, IKBKB, IL10RA, IL13RA1, IL15, IL17RB, IL1R1, IL4R, IL6ST, ILK, INHBB, INPP5D, INPPL1, INSR, IQGAP1, IRAG1, IRF2BP2, IRF7, ISYNA1, ITGA10, ITGA5, ITGA6, ITGB1, ITGB2, ITGB4, ITGB5, ITGB8, ITM2C, ITPRID2, ITPRIP, ITPRIPL2, ITSN1, KANK1, KANK2, KANSL1, KANSL1L, KAT6A, KCNE4, KCNJ10, KCNN3, KCNQ1, KDSR, KHNYN, KIAA0930, KIAA1755, KIAA1958, KIF1C, KIF5B, KIF7, KLF15, KLF2, KLF4, KLF6, KLHL17, KLHL21, KLHL24, KLHL6, KLKB1, KTN1, LAIR1, LAMA5, LAMB2, LAMP2, LAPTM4A, LAT2, LATS2, LBR, LCA5, LCAT, LCP1, LDLRAD3, LEAP2, LEF1, LHFPL2, LIFR, LILRA2, LILRB3, LIMK2, LLGL2, LMNA, LPAR4, LPIN1, LPP, LRATD2, LRCH3, LRCH4, LRIG1, LRP10, LRP4, LRRC1, LRRC32, LTBP1, LTBP3, LYG1, LZIC, LZTS2, MACF1, MAF, MAFF, MAML2, MAP3K20, MAP3K3, MAP3K5, MAP3K6, MAP3K8, MAP4K5, MAPKAPK2, MAPRE1, MARCHF3, MAVS, MAX, MCL1, MECOM, MED13, MEGF10, MERTK, MFNG, MGAT1, MICA, MICALL2, MID1IP1, MIER1, MKLN1, MKNK2, MLKL, MOB1A, MOB3C, MORC4, MOV10L1, MPST, MPZL2, MRAS, MRGPRF, MS4A14, MS4A6A, MS4A7, MSI2, MSN, MSR1, MSRB3, MSX1, MT1A, MT1E, MT1F, MT1G, MT1H, MT1M, MT1X, MT2A, MTMR11, MTMR3, MTSS2, MUC1, MXI1, MYBPC1, MYO10, MYOF, MYOT, N4BP2, NACC2, NADK2, NAV2, NBPF1, NCF4, NDE1, NEBL, NECAP2, NECTIN2, NEDD1, NEDD4, NEK11, NEK6, NEO1, NFASC, NFATC1, NFATC2, NFATC3, NFE2L2, NFIA, NFIB, NFKB1, NFKBIA, NIBAN2, NINJ1, NIPBL, NKTR, NOTCH1, NOTCH2, NOTCH2NLA, NPAS3, NPC2, NPFF, NPL, NUAK2, NUMA1, NUP98, NUPR1, NXN, ODAD3, OGFRL1, OGN, OR7A5, OSBPL11, OSBPL2, OTOS, P2RX7, P3H2, PADI2, PAGR1, PAK2, PALLD, PAPOLA, PARD3, PARP10, PARP9, PARVG, PAWR, PAX6, PBX3, PBXIP1, PCBP2, PCDH18, PCMTD1, PDGFA, PDGFRB, PDLIM4, PDLIM5, PECAM1, PELI1, PELI2, PFKFB3, PGF, PHB1, PHF10, PHF19, PHF2, PHF21A, PHGDH, PHYHD1, PI16, PIDD1, PIK3AP1, PIK3CG, PILRA, PIM1, PKN2, PLA1A, PLBD1, PLCE1, PLCG1, PLEC, PLEKHA4, PLEKHA7, PLEKHF1, PLEKHF2, PLEKHH3, PLEKHO2, PLIN2, PLOD1, PLOD2, PLPP1, PLSCR4, PLTP, PLXDC2, PLXNB1, PMFBP1, PNISR, PNRC1, POGK, POGLUT3, POGZ, POLA1, POU3F2, PPARA, PPFIA1, PPIC, PPP1R14B, PPP1R18, PPP2R1B, PPP4R1, PRCP, PRELP, PREX1, PRKD2, PRKD3, PRKX, PRMT2, PRP4K, PSAT1, PSD2, PTAR1, PTBP1, PTPN21, PTPRC, PTTG1IP, PXDC1, PXN, PYROXD2, QDPR, QKI, QPRT, RAB13, RAB20, RAB23, RAB27A, RAB29, RAF1, RAMP1, RANBP3L, RAPGEF3, RARRES2, RASL12, RASSF4, RASSF8, RBM17, RBM38, RBM47, RBM4B, RBM6, RBPJ, RBPMS, RELA, RELL1, RESF1, RFTN2, RFX2, RFX4, RGL2, RGL3, RGS1, RHBDF1, RHBDF2, RHOBTB3, RHOC, RHOJ, RHOQ, RIMKLB, RIN2, RIN3, RIPOR3, RNASE4, RNASET2, RND2, RNF130, RNF135, RNF19A, RNF213, RO60, ROCK1, ROM1, RORA, RP2, RPS27L, RRBP1, RREB1, RUFY1, RUNX1, RUNX3, RXRA, S100A10, S100A4, S100A6, S100PBP, S1PR3, SAFB2, SALL3, SAMD1, SAMD4A, SAP30L, SASH1, SAV1, SCARA3, SCIN, SCRIB, SDC2, SEC14L4, SELENOP, SEMA3F, SEPHS1, SERPINA3, SERPINB6, SERTAD3, SHMT1, SHROOM1, SIPA1, SIX5, SLA, SLC11A1, SLC12A4, SLC14A1, SLC15A3, SLC16A9, SLC18B1, SLC1A5, SLC22A5, SLC25A18, SLC25A29, SLC26A6, SLC38A2, SLC39A1, SLC39A11, SLC39A12, SLC43A3, SLC44A1, SLC4A11, SLC52A3, SLC5A3, SLC6A12, SLC6A16, SLC7A2, SLC7A7, SLC9A9, SLCO2B1, SLCO4A1, SLFN11, SMAD4, SMAD5, SMARCC1, SMC3, SMG5, SMO, SMTN, SNAP23, SNRNP48, SNX33, SOAT1, SOCS4, SON, SORBS1, SOWAHC, SOX13, SOX2, SOX9, SP1, SPACA6, SPAG9, SPARC, SPART, SPATA13, SPECC1L, SPEN, SPG21, SPOUT1, SPP1, SPR, SPTSSA, SQOR, SREK1, SRGAP1, SRGN, SRPX, SRPX2, SRRM2, SRSF4, SSH2, SSH3, SSPN, ST6GALNAC3, STAG1, STAG2, STARD7, STARD8, STAT3, STAT5A, STEAP3, STK3, STK38, STOM, STON2, STX2, SUN2, SWAP70, SYK, SYNC, SYNE2, SYNM, SYTL4, SZRD1, TAB2, TAF3, TAF4, TAGLN2, TBC1D14, TBC1D2B, TBL1X, TBX3, TCEAL9, TCF3, TCF7L1, TCF7L2, TCIRG1, TCL1B, TCP11L2, TEAD1, TEAD2, TEAD3, TEP1, TES, TEX14, TGFB1I1, TGFB2, TGFBR3, TGIF1, TGIF2, TGM2, TIMP3, TJP2, TLE4, TLR2, TLR5, TM4SF1, TMEM150A, TMEM170A, TMEM216, TMEM43, TMEM47, TMPRSS5, TMT1A, TMX1, TNFAIP3, TNFAIP8, TNFRSF10B, TNFRSF10D, TNFRSF11B, TNFRSF12A, TNFRSF1A, TNFRSF1B, TNIP2, TNPO1, TNS1, TNS3, TNXB, TOB1, TOB2, TP53INP1, TPD52L1, TRABD, TRAF3IP2, TRAK1, TRAM1, TRIM22, TRIM47, TRIM5, TRIM56, TRIM8, TRIOBP, TRIP10, TRIP11, TRIP6, TRPS1, TSPO, TTC17, TTC31, TTC38, TTC7A, TTN, TUT7, TYROBP, UBR5, UBXN2A, UHRF1, UIMC1, UNC93B1, UNG, USP53, UXT, VAMP8, VASN, VASP, VAT1, VCAN, VEZF1, VSIG4, WDR20, WDR49, WDR6, WEE1, WFS1, WLS, WTAP, WWC1, WWC3, WWTR1, YAP1, YBX3, YES1, ZBTB1, ZBTB20, ZBTB40, ZC2HC1C, ZC3H10, ZC3H12C, ZCCHC24, ZCCHC8, ZDHHC2, ZFHX3, ZFP36L1, ZFP36L2, ZHX1, ZHX3, ZIC1, ZIC2, ZIC3, ZMPSTE24, ZNF175, ZNF217, ZNF395, ZNF397, ZNF438, ZNF609, ZNF621, ZNF652, ZXDC
